Paper: PMC3058357
Gene lists read by software from the paper's tables and supplementary files (Rummagene). Names were converted to human gene symbols, whatever the organism studied; row order is not kept.

Column: v1.xml-Table_1-GRAIL_Substrate
Genes (5): CD151 CD40LG CD81 CD83 USP8
